Paper: PMC11874980
Source: Rummagene, which extracts columns of genes from supplementary tables. Genes are given as human symbols even where the study used another organism, and not in the table's order.

Column: Supplemental_Data.pdf-0-Gene_1
Genes (13): ASH2L, BBS12, CXCL2, CYB5R4, DUSP1, GALM, LSM3, LYSMD2, MAP3K3, MFGE8, MGAT3, MYEOV, NMU

Column: Supplemental_Data.pdf-0-Gene_2
Genes (14): CCND1, CEP162, CXCL3, FGF2, HAPLN3, HNRNPLL, PDCL2, SCG3, SLC6A6, SMARCD2, STAR, STC2, SYNGR1, TTF2

Column: Supplemental_Data.pdf-0-Gene_3
Genes (5): AFG2A, MRAP2, SRD5A3, TMOD2, XPC
